Paper: PMC8175392
Source: Rummagene, which extracts columns of genes from supplementary tables. Genes are given as human symbols even where the study used another organism, and not in the table's order.

Column: 41598_2021_Article_90154.nxml--Adrenergic_signaling_in_cardiomyocytes
Caption: we conducted bioinformatics-based functional pathway analyses on the 3 validated miRs (let-7d-5p, miR-133b, and miR-1**4**)  Functional pathway analysis of predicted sequence and literature-based miR target genes3.24E−02let-7d-5pmiR-142-3pARG2CPEB1ITPR2PPP2CAPPP2CBSMC1A
Genes (6): HOXB1 HAND1 PPP2CA WNT9A SKIL SMARCAD1

Column: 41598_2021_Article_90154.nxml--Biosynthesis_of_amino_acids
Genes (6): ARG2 CPEB1 PPP2CB ITPR2 PPP2CA SMC1A
